Paper: PMC7835235
Gene lists read by software from the paper's tables and supplementary files (Rummagene). Names were converted to human gene symbols, whatever the organism studied; row order is not kept.

Column: 41467_2020_Article_20887.nxml--Unnamed_0
Caption: to synonymous substitutions caused by the somatic nucleotide mutations (SNV and InDels; dN/dS analysis), **2**  Mutation frequency driver genesGeneTP53ZFP36L2KRASAPCPIK3CAB2MSMAD4ATMFBXW7AMER1ARID1ABCL9BCL9LBRAFELF3LMTK3NRASPTENRNF43SMAD3SOX9TCF7L2TGIF1
Genes (23): KRAS, ATM, ELF3, NRAS, TGIF1, ZFP36L2, APC, RNF43, LMTK3, PTEN, FBXW7, TP53, B2M, SMAD4, ARID1A, AMER1, TCF7L2, PIK3CA, BCL9, BRAF, SOX9, SMAD3, BCL9L

Column: 41467_2020_20887_MOESM8_ESM.xlsx-Suppl_Figure_1-gene_rand_id
Genes (6): KRAS, BRAF, APC, NRAS, RNF43, TP53
